Gene lists read by software from the paper's tables and supplementary files (Rummagene). Names were converted to human gene symbols, whatever the organism studied; row order is not kept.

Genes (7): CALCR, CYP24A1, CYP27B1, GC, PTH, SEC23A, VDR
Column: BMRI-2026-9337029.nxml-Table_1-Acronym

Paper: PMC12776005
